Gene lists read by software from the paper's tables and supplementary files (Rummagene). Names were converted to human gene symbols, whatever the organism studied; row order is not kept.

Genes (22): ATP5PF, C12orf57, C2, C3, C4A, C5, C6, C7, C9, F10, F11, F12, F2, F3, F5, F7, F8, F9, FOXRED1, HMX1, PLAC8, SUPT20H
Column: RA-OLF-D6RA07696C-s001.pdf-1-Unnamed_0; RA-016-D6RA07696C-s001.pdf-1-Unnamed_0

Genes (21): ATP5PF, BBS9, C12orf57, C2, C3, C4A, C5, C6, C7, C9, F2, F3, F5, F7, F8, FOXRED1, H1-0, HM13, HSPB8, PLAC8, SUPT20H
Column: RA-OLF-D6RA07696C-s001.pdf-19-Unnamed_0; RA-016-D6RA07696C-s001.pdf-19-Unnamed_0

Genes (12): C12orf57, C2, C3, C4A, C5, C6, C7, C9, F2, F3, PLAC8, SUPT20H
Column: RA-OLF-D6RA07696C-s001.pdf-28-O1; RA-016-D6RA07696C-s001.pdf-28-O1

Genes (21): ATP5PF, BBS9, C12orf57, C2, C3, C4A, C5, C6, C7, C9, F2, F3, F5, F7, F8, H1-0, HM13, HMX1, HSPB8, PLAC8, SUPT20H
Column: RA-OLF-D6RA07696C-s001.pdf-31-Unnamed_0; RA-016-D6RA07696C-s001.pdf-31-Unnamed_0

Paper: PMC13588123
